Paper: PMC12005097
Source: Rummagene, which extracts columns of genes from supplementary tables. Genes are given as human symbols even where the study used another organism, and not in the table's order.

Column: mbc-36-ar48-s001.pdf-56-Knocked_out_gene
Genes (9): IFT88, DYNC2LI1, IFT54, DYNC2I1, WDR19, IFT81, IFT52, KIF3B, TTC21B
